Paper: PMC5478092
Gene lists read by software from the paper's tables and supplementary files (Rummagene). Names were converted to human gene symbols, whatever the organism studied; row order is not kept.

Column: pone.0177432.s001.docx-0-Mammalian_Homolog
Caption: A complete list of the tested candidate genes and alleles can be found in **S1 Table**  Candidate genes examined as potential regulators of mtl-1 expression.(DOCX)  Click here for additional data file
Genes (32): ATF7, CREB3L2, FOS, FZD8, GRK2, HCFC1, HNF4A, HPD, IL6, JUN, MAP2K6, MAP2K7, MAP3K5, MAPK1, MAPK10, MLLT10, NLK, PAX2, PRKD3, PTEN, RACK1, RHEB, RRAGB, RRAGD, SARM1, SGK1, TAT, TFAP4, VANGL1, VDR, WNT4, XBP1
